Paper: PMC12258593
Source: Rummagene, which extracts columns of genes from supplementary tables. Genes are given as human symbols even where the study used another organism, and not in the table's order.

Column: pone.0327988.s002.xlsx-Sheet1-Unnamed_1
Genes (329): ABHD5 ABL1 ACKR1 ACVR1 ADORA1 AGER AGTR1 ALOX15 ALOX5AP ANXA1 APOD APP APPL1 AREL1 ATAT1 ATP5F1A ATP5F1D ATP5MC1 ATP5MC3 ATP5PO B4GALT1 BAP1 BCL10 BCL6 BECN1 BLK BLNK BMP2 BMX BPIFB1 BTNL9 C1QC C2 C3 C4A C4BPA C5AR1 C5AR2 C7 C8G C9 CASP1 CBLB CCL2 CCL4 CCL5 CCN3 CCR1 CCR2 CCR5 CCR7 CCRL2 CD14 CD163 CD19 CD200 CD47 CD79A CD8A CEBPA CEBPB CFD CFP CGAS CHI3L1 CLEC7A CMKLR1 CMKLR2 COX7B COX8A CRKL CRP CSK CST7 CTSC CUEDC2 CX3CR1 CXCL10 CXCL9 CXCR6 CYBB CYP26B1 CYSLTR1 DDHD2 DDX3X DHDH DHX58 DNASE1 DUOXA2 DUSP10 DUSP3 ELF4 EPHA2 EXT1 F2 F2RL1 F3 F8 FABP4 FCER1G FCGR1A FCN2 FFAR4 FLOT1 FN1 FNDC4 FOSL1 FYB1 FYN GATA3 GGT5 GHSR GPATCH3 GPER1 GPIHBP1 GPR17 GPR4 GPS2 GPSM3 GRB2 GRN GSDMA HAVCR2 HCFC2 HEXIM1 HGF HHLA2 HMGB2 HMOX1 HPS5 HRH4 HSP90AA1 HYAL1 HYAL2 IFI35 IFIH1 IKBKG IL10RA IL16 IL18 IL1RAP IL2RA IL33 IL4R IL6 IRF1 IRF3 IRF7 ITIH4 JAK2 KIT KLRK1 LAT2 LCK LEP LGR4 LIPC LIPE LIPG LPL LRRC14 LSM14A LY96 MACIR MAP3K7 MAPK14 MAPK8 MAPK9 MAPKAPK2 MAPKAPK3 MAS1 MASP1 MEF2C MIF MOG MT-ATP6 MT-CO1 MT-CO2 MT-CO3 MTOR MYD88 NDP NEK7 NFATC2 NFE2L2 NFKBIA NFKBIB NFKBIL1 NKIRAS2 NLRC3 NLRP3 NLRP6 NLRX1 NOS2 NR1H3 NR1H4 NRROS NT5E OLR1 OTULIN P2RX7 PARK7 PCBP2 PDCD4 PDE2A PHB2 PIK3CG PIK3R1 PJA2 PLA1A PLAA PLD4 PLEKHA1 PLSCR1 PNPLA2 PNPLA3 POMGNT1 PPARA PPARD PPARG PPBP PPP2CA PPP6C PQBP1 PROC PSEN1 PSMB4 PTAFR PTGDR2 PTGER2 PTGER3 PTGES PTGFR PTGIR PTN PTPN6 PVRIG PXK PYCARD RAB11FIP2 RAB7B RARRES2 RBM14 RBPJ REL RELA RGCC RHBDD3 RNF115 RORA RSAD2 RTN4 S100A12 S100A14 S1PR3 SARM1 SCIMP SCYL1 SEC14L1 SERPING1 SETD4 SH2B2 SIN3A SIRT1 SLAMF8 SLC15A3 SLC15A4 SLC18A2 SLC39A8 SMAD1 SMO SNAP23 SOCS5 SPHK1 SQSTM1 STAT3 STAT5A STAT5B STING1 SYK TAFA3 TARBP2 TASL TEC TESPA1 TGFB1 THBS1 THEMIS2 THY1 TICAM1 TIFA TIPE2 TIRAP TKFC TLR1 TLR2 TLR3 TLR4 TLR5 TLR6 TLR8 TMEM126A TMEM258 TNFAIP3 TNFRSF1A TNFRSF1B TNFSF4 TNIP2 TOLLIP TRIM14 TRIM32 TRIM45 TRIM65 TRPV4 TWF2 TXK TYRO3 TYROBP UBASH3A UNC93B1 VSIG4 VTCN1 WDFY1 WDR83 WNT5A ZDHHC5 ZDHHC9 ZFP36 ZNF397

Column: pone.0327988.s002.xlsx-Sheet3-Human_core_gene_annotation
Genes (969): A2M ABCC1 ABCD1 ABCF1 ABHD12 ABHD17A ABHD5 ABL1 ACER3 ACKR1 ACVR1 ADA ADAM8 ADAMTS12 ADCY1 ADCY7 ADGRE2 ADGRE5 ADIPOQ ADM ADORA1 ADORA2A ADORA2B AFAP1L2 AGT AGTR1 AHR AIF1 AIMP1 AKNA AKT1 ALOX5AP ALPK1 ANKRD17 ANO6 ANXA1 AOAH AOC3 AP3B1 APIP APOB APOC2 APOD APOE APOL2 APOL3 APP APPL1 APPL2 AREL1 ARMH4 ARNT ARRB2 ASH1L ASS1 ATM ATP5F1A ATP5F1B ATP5F1C ATP5F1D ATP5F1E ATP5MC1 ATP5MC2 ATP5MC3 ATP5ME ATP5MF ATP5MG ATP5MJ ATP5MK ATP5PB ATP5PD ATP5PF ATP5PO ATRN AURKB AXL B4GALT1 BAG6 BANF1 BANK1 BAP1 BAX BCAR1 BCL10 BCL2 BCL6 BCR BCS1L BECN1 BIRC2 BIRC3 BLNK BMP2 BMP6 BMPR1B BMX BPGM BRAF BRCC3 BRD4 BST1 BTK BTN2A1 BTN2A2 BTN3A1 BTN3A2 BTN3A3 BTNL9 BTRC C1QA C1QB C1QBP C1QC C1QTNF3 C1R C1RL C1S C2 C3 C3AR1 C4A C4BPB C5 C5AR1 C5AR2 C6 C8G CACNB3 CACNB4 CACTIN CALHM2 CAMK1D CAMK2N1 CAMK4 CARD11 CARD16 CARD8 CARD9 CASP1 CASP3 CASP4 CASP6 CASP8 CAV1 CBLB CCL14 CCL2 CCL5 CCN3 CCN4 CCR1 CCR2 CCR3 CD14 CD163 CD180 CD200 CD226 CD247 CD274 CD276 CD28 CD2AP CD300A CD36 CD38 CD3D CD3E CD3G CD40 CD44 CD46 CD47 CD55 CD59 CD6 CD68 CD79B CD81 CD96 CDH5 CDO1 CEACAM1 CEBPA CEBPB CELF1 CERS6 CFB CFD CFH CFI CFP CGAS CHID1 CHST1 CHST2 CHUK CLEC4E CLEC7A CLOCK CLPB CLU CMKLR1 CMTM3 CNR1 CNTF COL6A1 COLEC12 COX15 COX4I1 COX4I2 COX5A COX5B COX6A1 COX6A2 COX6B1 COX7A1 COX7A2 COX7A2L COX7B COX7C COX8A COXFA4 COXFA4L2 CPS1 CPTP CR1 CREBBP CRHBP CRKL CSF1 CSF1R CSK CSNK1A1 CSRP3 CST7 CTNNBIP1 CTSC CTSS CUEDC2 CUL3 CX3CL1 CX3CR1 CXCL10 CXCL9 CXCR4 CXCR6 CYBA CYC1 CYLD CYP26B1 CYSLTR1 DAB2IP DAGLA DAGLB DDHD2 DDT DDX3X DDX60 DENND1B DGKZ DHRS7B DHX33 DHX58 DHX9 DMAC2L DNASE1 DPP9 DROSHA DUSP10 DUSP22 DUSP3 ECM1 ECSIT EDNRB EGFR EIF2AK1 EIF2AK2 EIF2B1 EIF2B2 EIF2B3 EIF2B4 EIF2B5 ELF1 ELF4 EP300 EPG5 EPHA2 EPHB2 ERBIN ERMAP ESR1 ETS1 EXT1 EXTL3 EZH2 EZR F11R F2R F3 F8 FABP4 FADS2 FANCD2 FASN FBXL2 FCER1A FCER1G FCGR2A FCGR2B FCGR3A FCGR3B FCMR FCN1 FCN3 FCRL3 FEM1A FFAR4 FGR FKRP FLOT1 FN1 FNDC4 FOLR2 FOS FOSL2 FOXP1 FPR1 FPR3 FURIN FUT4 FXR1 FYB1 FYB2 FYN GATA3 GBA1 GBP1 GBP2 GBP3 GBP5 GDI1 GGT1 GGT5 GHRL GIT1 GNAS GPATCH3 GPER1 GPIHBP1 GPLD1 GPR108 GPR17 GPR4 GPR68 GPRC5B GPS2 GPX1 GRAMD4 GRB2 GRN GSDMB GSDMC GSDMD GSDME GSTP1 GZMA HAVCR2 HCFC2 HDAC4 HDAC5 HDAC9 HEXIM1 HGF HIF1A HK1 HLA-A HLA-DPB1 HLA-DQB1 HLA-DRB1 HLA-E HMGB1 HMGB2 HMOX1 HNRNPA0 HRAS HSP90AA1 HSPA8 HSPD1 HSPG2 HTR2A HYAL1 HYAL2 HYAL3 ICOSLG IDO1 IFI16 IFI27 IFI35 IFIH1 IFNGR1 IFNGR2 IGF1 IKBKB IKBKG IL10RA IL10RB IL15 IL16 IL17D IL17RA IL17RC IL17RE IL18 IL18R1 IL1R1 IL1RAP IL20RB IL31RA IL33 IL34 IL4R IL5RA IL6 IL6R IL6ST INPP5D IPO5 IRAK1 IRAK2 IRAK3 IRAK4 IRF1 IRF3 IRF5 IRF7 ITCH ITGAL ITGAM ITGB1 ITGB2 ITGB6 ITIH4 ITK JAK2 JAM3 KARS1 KCNJ8 KDM4D KDM6B KHDRBS1 KIT KLF4 KLHL6 KLKB1 KLRD1 KLRG1 KLRK1 KPNA6 LACC1 LAMP2 LARGE1 LAT LAT2 LBP LCK LCP2 LDLR LEP LETMD1 LGALS1 LGALS3 LGALS9 LGR4 LIAS LIME1 LIMK1 LIPA LIPE LIPG LOXL3 LPCAT3 LPL LPXN LRCH4 LRP1 LRRC14 LRRK2 LSM14A LTB4R LTF LXN LY75 LY96 LYN LYPLAL1 LYZ MACIR MALT1 MAP2K3 MAP2K6 MAP3K20 MAP3K7 MAP3K8 MAPK1 MAPK14 MAPK7 MAPK8 MAPK9 MAPKAPK2 MAPKAPK3 MAPT MARK4 MASP1 MASP2 MATR3 MAVS MCPH1 MDK MEF2C MEFV METRNL MFHAS1 MGLL MGST2 MIF MKRN2 MMP25 MNDA MTOR MVK MYD88 MYLK3 MYO1G NAGK NAGLU NAIP NAPEPLD NCF1 NCKAP1L NCR3LG1 NDFIP1 NDST1 NDUFA1 NDUFA10 NDUFA11 NDUFA12 NDUFA13 NDUFA2 NDUFA3 NDUFA5 NDUFA6 NDUFA7 NDUFA8 NDUFA9 NDUFAB1 NDUFB1 NDUFB10 NDUFB11 NDUFB2 NDUFB3 NDUFB4 NDUFB5 NDUFB6 NDUFB7 NDUFB8 NDUFB9 NDUFC1 NDUFC2 NDUFC2-KCTD14 NDUFS1 NDUFS2 NDUFS3 NDUFS4 NDUFS5 NDUFS6 NDUFS7 NDUFS8 NDUFV1 NDUFV2 NDUFV3 NECTIN2 NEK7 NFAM1 NFATC2 NFATC3 NFATC4 NFE2L2 NFKB1 NFKB2 NFKBIA NFKBIB NFKBIZ NFX1 NINJ1 NKG7 NKIRAS2 NLRC3 NLRC4 NLRP1 NLRP3 NLRX1 NMI NNT NOD1 NOD2 NONO NOP53 NOS2 NOTCH1 NOTCH2 NOX4 NPLOC4 NR1D1 NR1D2 NR1H3 NR3C1 NR4A1 NR4A3 NRROS NT5E NUPR1 OAS1 OAS3 OASL OGT OSMR OTUD4 OTULIN P2RX7 PAK1 PAK2 PAK3 PARK7 PARP1 PARP4 PAWR PBXIP1 PCBP2 PDCD4 PDE2A PDE4B PDE4D PDPK1 PELI1 PER1 PF4 PHB1 PHB2 PHPT1 PIK3AP1 PIK3CA PIK3CD PIK3CG PIK3R1 PJA2 PLA2G4B PLA2G4C PLA2G6 PLAA PLB1 PLCG1 PLCG2 PLCL2 PLD2 PLD3 PLEKHA1 PLGRKT PLIN5 PLK2 PLP1 PLSCR1 PNMA1 PNPLA2 PNPLA4 POLB POMGNT1 POMT2 PPARA PPARD PPARG PPBP PPP1R13L PPP2CA PPP6C PPT1 PQBP1 PRCP PRDX2 PRDX5 PRKCB PRKCD PRKCE PRKCH PRKCQ PRKD1 PRKD2 PRKDC PRNP PSEN1 PSMA1 PSMA6 PSMB4 PSPC1 PSTPIP1 PTGDR PTGER3 PTGER4 PTGFR PTGIR PTGIS PTK2 PTN PTPN2 PTPN6 PTPRC PTPRJ PTPRS PUM1 PUM2 PVRIG PXK PYCARD RAB11FIP2 RAB29 RAB7B RABGEF1 RAC1 RARRES2 RASGRP1 RB1 RBCK1 RBM14 RBPJ RC3H1 RC3H2 REL RELA RELB RFTN1 RGCC RHBDD3 RHBDF2 RICTOR RIGI RIOK3 RIPK1 RIPK2 RNF115 RNF125 RNF135 RNF144A RNF170 RNF31 RNF34 RORA RPS19 RPS3 RPS6KA3 RPS6KA4 RPS6KA5 RSAD2 RTN4 S100A8 S1PR3 SAA1 SAA2 SARM1 SBNO2 SCIMP SCN9A SCUBE1 SCYL1 SCYL3 SDHA SDHB SDHC SDHD SEC14L1 SELENOS SELP SEMA7A SERPINA1 SERPINA3 SERPINE1 SERPING1 SETD4 SETD6 SFPQ SH2B2 SHARPIN SHB SHPK SIGIRR SIGLEC1 SIGLEC10 SIN3A SIRPA SIRT2 SLC11A1 SLC15A3 SLC15A4 SLC18A2 SLC19A1 SLC39A10 SLC39A6 SLC39A8 SMAD1 SMAD3 SMO SMPDL3A SNAP23 SNCA SNX4 SOCS3 SOCS5 SOD1 SORL1 SOS1 SPATA2 SPG21 SPHK1 SPN SPPL3 SPSB3 SQSTM1 SRC STAB1 STAT3 STAT5B STING1 STK11 STK39 STMP1 STOML2 SURF1 SUSD4 SVEP1 SYK SYT11 TAB1 TAB2 TAC4 TARBP2 TAX1BP1 TBK1 TBXA2R TCIRG1 TEC TEK TESPA1 TFRC TGFB1 THBS1 THEMIS2 THY1 TICAM1 TICAM2 TIFA TIMP1 TIPE2 TIRAP TKFC TLR1 TLR2 TLR3 TLR4 TLR5 TLR6 TLR9 TMED2 TMEM126A TMEM258 TMSB4X TNC TNFAIP3 TNFAIP6 TNFRSF11A TNFRSF1A TNFRSF1B TNFRSF21 TNFRSF4 TNIP1 TNIP2 TOLLIP TOMM70 TRADD TRAF3 TRAF3IP2 TRAF3IP3 TRAF6 TREX1 TRIL TRIM11 TRIM14 TRIM21 TRIM25 TRIM3 TRIM32 TRIM45 TRIM5 TRIM55 TRIM65 TRPV1 TSLP TSPAN18 TSPAN2 TSPAN6 TUSC2 TXK TXNIP TYRO3 TYROBP UACA UBE2N UBQLN1 UBR2 UFD1 UFL1 UNC13D UNC93B1 UQCR10 UQCRB UQCRC1 UQCRC2 UQCRFS1 UQCRH UQCRHL UQCRQ USP15 USP18 VAMP7 VAMP8 VAV1 VAV2 VAV3 VCAM1 VPS13A VPS35 VPS54 VSIG4 WASHC4 WDFY1 WDR83 WFDC1 WNK1 WNT5A XCR1 XIAP XRCC5 XRCC6 YES1 YWHAE ZAP70 ZBP1 ZC3H12A ZC3HAV1 ZCCHC3 ZDHHC12 ZDHHC18 ZDHHC3 ZDHHC5 ZDHHC9 ZEB2 ZFP36 ZNF580 ZNFX1 ZNRF1 ZP3

Column: pone.0327988.s002.xlsx-Sheet3-Unnamed_1
Genes (987): A2M ABCC1 ABCD1 ABCF1 ABHD12 ABHD17A ABHD5 ABL1 ACER3 ACKR1 ACVR1 ADA ADAM8 ADAMTS12 ADCY1 ADCY7 ADGRE2 ADGRE5 ADIPOQ ADM ADORA1 ADORA2A ADORA2B AFAP1L2 AGT AGTR1 AHR AIF1 AIMP1 AKNA AKT1 ALOX5 ALOX5AP ALPK1 ANKRD17 ANO6 ANXA1 AOAH AOC3 AP3B1 APIP APOB APOC2 APOD APOE APOL2 APOL3 APP APPL1 APPL2 AREL1 ARMH4 ARNT ARRB2 ASH1L ASS1 ATM ATP5F1A ATP5F1B ATP5F1C ATP5F1D ATP5F1E ATP5MC1 ATP5MC2 ATP5MC3 ATP5ME ATP5MF ATP5MG ATP5MJ ATP5MK ATP5PB ATP5PD ATP5PF ATP5PO ATRN AURKB AXL B4GALT1 BAG6 BANF1 BANK1 BAP1 BAX BCAR1 BCL10 BCL2 BCL6 BCR BCS1L BECN1 BIRC2 BIRC3 BLNK BMP2 BMP6 BMPR1B BMX BPGM BRAF BRCC3 BRD4 BST1 BTK BTN2A1 BTN2A2 BTN3A1 BTN3A2 BTN3A3 BTNL9 BTRC C1QA C1QB C1QBP C1QC C1QTNF3 C1R C1RL C1S C2 C3 C3AR1 C4A C4BPB C5 C5AR1 C5AR2 C6 C8G CACNB3 CACNB4 CACTIN CALHM2 CAMK1D CAMK2N1 CAMK4 CARD11 CARD16 CARD8 CARD9 CASP1 CASP3 CASP4 CASP6 CASP8 CAV1 CBLB CCL14 CCL2 CCL5 CCN3 CCN4 CCR1 CCR2 CCR3 CD14 CD163 CD180 CD200 CD226 CD247 CD274 CD276 CD28 CD2AP CD300A CD36 CD38 CD3D CD3E CD3G CD40 CD44 CD46 CD47 CD55 CD59 CD6 CD68 CD79B CD81 CD96 CDH5 CDO1 CEACAM1 CEBPA CEBPB CELF1 CERS6 CFB CFD CFH CFI CFP CGAS CHID1 CHST1 CHST2 CHUK CLEC4E CLEC7A CLOCK CLPB CLU CMKLR1 CMTM3 CNR1 CNTF COL6A1 COLEC12 COX15 COX4I1 COX4I2 COX5A COX5B COX6A1 COX6A2 COX6B1 COX7A1 COX7A2 COX7A2L COX7B COX7C COX8A COXFA4 COXFA4L2 CPS1 CPTP CR1 CREBBP CRHBP CRKL CSF1 CSF1R CSK CSNK1A1 CSRP3 CST7 CTNNBIP1 CTSC CTSS CUEDC2 CUL3 CX3CL1 CX3CR1 CXCL10 CXCL9 CXCR4 CXCR6 CYBA CYC1 CYLD CYP26B1 CYSLTR1 DAB2IP DAGLA DAGLB DDHD2 DDT DDX3X DDX60 DENND1B DGKZ DHRS7B DHX33 DHX58 DHX9 DMAC2L DNASE1 DPP9 DROSHA DUSP10 DUSP22 DUSP3 ECM1 ECSIT EDNRB EGFR EIF2AK1 EIF2AK2 EIF2B1 EIF2B2 EIF2B3 EIF2B4 EIF2B5 ELF1 ELF4 EP300 EPG5 EPHA2 EPHB2 ERBIN ERMAP ESR1 ETS1 EXT1 EXTL3 EZH2 EZR F11R F2R F3 F8 FABP4 FADS2 FANCD2 FASN FBXL2 FCER1A FCER1G FCGR2A FCGR2B FCGR3A FCGR3B FCMR FCN1 FCN3 FCRL3 FEM1A FFAR4 FGR FKRP FLOT1 FN1 FNDC4 FOLR2 FOS FOSL2 FOXP1 FPR1 FPR3 FURIN FUT4 FXR1 FYB1 FYB2 FYN GATA3 GBA1 GBP1 GBP2 GBP3 GBP5 GDI1 GGT1 GGT5 GHRL GIT1 GNAS GPATCH3 GPER1 GPIHBP1 GPLD1 GPR108 GPR17 GPR4 GPR68 GPRC5B GPS2 GPX1 GRAMD4 GRB2 GRN GSDMB GSDMC GSDMD GSDME GSTP1 GZMA HAVCR2 HCFC2 HDAC4 HDAC5 HDAC9 HEXIM1 HGF HIF1A HK1 HLA-A HLA-DPB1 HLA-DQB1 HLA-DRB1 HLA-DRB3 HLA-E HMGB1 HMGB2 HMOX1 HNRNPA0 HRAS HSP90AA1 HSPA1A HSPA1B HSPA8 HSPD1 HSPG2 HTR2A HYAL1 HYAL2 HYAL3 ICOSLG IDO1 IER3 IFI16 IFI27 IFI35 IFIH1 IFNGR1 IFNGR2 IGF1 IKBKB IKBKG IL10RA IL10RB IL15 IL16 IL17D IL17RA IL17RC IL17RE IL18 IL18R1 IL1R1 IL1RAP IL20RB IL31RA IL33 IL34 IL4R IL5RA IL6 IL6R IL6ST INPP5D IPO5 IRAK1 IRAK2 IRAK3 IRAK4 IRF1 IRF3 IRF5 IRF7 ITCH ITGAL ITGAM ITGB1 ITGB2 ITGB6 ITIH4 ITK JAK2 JAM3 KARS1 KCNJ8 KDM4D KDM6B KHDRBS1 KIT KLF4 KLHL6 KLKB1 KLRD1 KLRG1 KLRK1 KPNA6 LACC1 LAMP2 LARGE1 LAT LAT2 LBP LCK LCP2 LDLR LEP LETMD1 LGALS1 LGALS3 LGALS9 LGR4 LIAS LIME1 LIMK1 LIPA LIPE LIPG LOXL3 LPCAT3 LPL LPXN LRCH4 LRP1 LRRC14 LRRK2 LSM14A LTB4R LTF LXN LY75 LY96 LYN LYPLAL1 LYZ MACIR MALT1 MAP2K3 MAP2K6 MAP3K20 MAP3K7 MAP3K8 MAPK1 MAPK14 MAPK7 MAPK8 MAPK9 MAPKAPK2 MAPKAPK3 MAPT MARK4 MASP1 MASP2 MATR3 MAVS MCPH1 MDK MEF2C MEFV METRNL MFHAS1 MGLL MGST2 MIF MKRN2 MMP25 MNDA MT-ATP6 MT-ATP8 MT-CO1 MT-CO2 MT-CO3 MT-CYB MT-ND1 MT-ND2 MT-ND3 MT-ND4 MT-ND4L MT-ND5 MTOR MVK MYD88 MYLK3 MYO1G NAGK NAGLU NAIP NAPEPLD NCF1 NCKAP1L NCR3LG1 NDFIP1 NDST1 NDUFA1 NDUFA10 NDUFA11 NDUFA12 NDUFA13 NDUFA2 NDUFA3 NDUFA5 NDUFA6 NDUFA7 NDUFA8 NDUFA9 NDUFAB1 NDUFB1 NDUFB10 NDUFB11 NDUFB2 NDUFB3 NDUFB4 NDUFB5 NDUFB6 NDUFB7 NDUFB8 NDUFB9 NDUFC1 NDUFC2 NDUFC2-KCTD14 NDUFS1 NDUFS2 NDUFS3 NDUFS4 NDUFS5 NDUFS6 NDUFS7 NDUFS8 NDUFV1 NDUFV2 NDUFV3 NECTIN2 NEK7 NFAM1 NFATC2 NFATC3 NFATC4 NFE2L2 NFKB1 NFKB2 NFKBIA NFKBIB NFKBIL1 NFKBIZ NFX1 NINJ1 NKG7 NKIRAS2 NLRC3 NLRC4 NLRP1 NLRP3 NLRX1 NMI NNT NOD1 NOD2 NONO NOP53 NOS2 NOTCH1 NOTCH2 NOX4 NPLOC4 NR1D1 NR1D2 NR1H3 NR3C1 NR4A1 NR4A3 NRROS NT5E NUPR1 OAS1 OAS3 OASL OGT OSMR OTUD4 OTULIN P2RX7 PAK1 PAK2 PAK3 PARK7 PARP1 PARP4 PAWR PBXIP1 PCBP2 PDCD4 PDE2A PDE4B PDE4D PDPK1 PELI1 PER1 PF4 PHB1 PHB2 PHPT1 PIK3AP1 PIK3CA PIK3CD PIK3CG PIK3R1 PJA2 PLA2G4B PLA2G4C PLA2G6 PLAA PLB1 PLCG1 PLCG2 PLCL2 PLD2 PLD3 PLEKHA1 PLGRKT PLIN5 PLK2 PLP1 PLSCR1 PNMA1 PNPLA2 PNPLA4 POLB POMGNT1 POMT2 PPARA PPARD PPARG PPBP PPP1R13L PPP2CA PPP6C PPT1 PQBP1 PRCP PRDX2 PRDX5 PRKCB PRKCD PRKCE PRKCH PRKCQ PRKD1 PRKD2 PRKDC PRNP PSEN1 PSMA1 PSMA6 PSMB4 PSPC1 PSTPIP1 PTGDR PTGER3 PTGER4 PTGFR PTGIR PTGIS PTK2 PTN PTPN2 PTPN6 PTPRC PTPRJ PTPRS PUM1 PUM2 PVRIG PXK PYCARD RAB11FIP2 RAB29 RAB7B RABGEF1 RAC1 RARRES2 RASGRP1 RB1 RBCK1 RBM14 RBPJ RC3H1 RC3H2 REL RELA RELB RFTN1 RGCC RHBDD3 RHBDF2 RICTOR RIGI RIOK3 RIPK1 RIPK2 RNF115 RNF125 RNF135 RNF144A RNF170 RNF31 RNF34 RORA RPS19 RPS3 RPS6KA3 RPS6KA4 RPS6KA5 RSAD2 RTN4 S100A8 S1PR3 SAA1 SAA2 SARM1 SBNO2 SCIMP SCN9A SCUBE1 SCYL1 SCYL3 SDHA SDHB SDHC SDHD SEC14L1 SELENOS SELP SEMA7A SERPINA1 SERPINA3 SERPINE1 SERPING1 SETD4 SETD6 SFPQ SH2B2 SHARPIN SHB SHPK SIGIRR SIGLEC1 SIGLEC10 SIN3A SIRPA SIRT2 SLC11A1 SLC15A3 SLC15A4 SLC18A2 SLC19A1 SLC39A10 SLC39A6 SLC39A8 SMAD1 SMAD3 SMO SMPDL3A SNAP23 SNCA SNX4 SOCS3 SOCS5 SOD1 SORL1 SOS1 SPATA2 SPG21 SPHK1 SPN SPPL3 SPSB3 SQSTM1 SRC STAB1 STAT3 STAT5B STING1 STK11 STK39 STMP1 STOML2 SURF1 SUSD4 SVEP1 SYK SYT11 TAB1 TAB2 TAC4 TARBP2 TAX1BP1 TBK1 TBXA2R TCIRG1 TEC TEK TESPA1 TFRC TGFB1 THBS1 THEMIS2 THY1 TICAM1 TICAM2 TIFA TIMP1 TIPE2 TIRAP TKFC TLR1 TLR2 TLR3 TLR4 TLR5 TLR6 TLR9 TMED2 TMEM126A TMEM258 TMSB4X TNC TNFAIP3 TNFAIP6 TNFRSF11A TNFRSF1A TNFRSF1B TNFRSF21 TNFRSF4 TNIP1 TNIP2 TOLLIP TOMM70 TRADD TRAF3 TRAF3IP2 TRAF3IP3 TRAF6 TREX1 TRIL TRIM11 TRIM14 TRIM21 TRIM25 TRIM3 TRIM32 TRIM45 TRIM5 TRIM55 TRIM65 TRPV1 TSLP TSPAN18 TSPAN2 TSPAN6 TUSC2 TXK TXNIP TYRO3 TYROBP UACA UBE2N UBQLN1 UBR2 UFD1 UFL1 UNC13D UNC93B1 UQCR10 UQCRB UQCRC1 UQCRC2 UQCRFS1 UQCRH UQCRHL UQCRQ USP15 USP18 VAMP7 VAMP8 VAV1 VAV2 VAV3 VCAM1 VPS13A VPS35 VPS54 VSIG4 WASHC4 WDFY1 WDR83 WFDC1 WNK1 WNT5A XCR1 XIAP XRCC5 XRCC6 YES1 YWHAE ZAP70 ZBP1 ZC3H12A ZC3HAV1 ZCCHC3 ZDHHC12 ZDHHC18 ZDHHC3 ZDHHC5 ZDHHC9 ZEB2 ZFP36 ZNF580 ZNFX1 ZNRF1 ZP3

Column: pone.0327988.s004.xlsx-Sheet1-Unnamed_4
Genes (201): ABCB9 ABHD2 ABLIM1 ACSM5 ACTC1 ACTG2 ACVR1C ALDOB AMPD3 ANGPTL4 ANGPTL7 ARG1 AS3MT ATF3 ATP1B2 B3GAT2 BCL6B BMAL1 C14orf180 C16orf96 C1QC C20orf173 C6orf58 CAPN8 CARMIL2 CASKIN1 CASP6 CCDC3 CCN3 CCNG2 CDKN1A CDO1 CDX4 CEP131 CER1 CFAP300 CHEK1 CHRNA3 CHST15 CIAO3 CIB2 CILP CNKSR2 CNTNAP1 COL12A1 CORO2A CRABP2 DBP DEF6 DMKN DNAJB13 DPF1 DPT DRC9 DUSP2 ELMO3 EPS8L3 EXTL1 F13A1 F2 FAM184B FASN FBN1 FDXACB1 FEZ1 FEZ2 FGF21 FIBIN FST FUT1 GADD45B GAL3ST3 GALNT15 GALNT17 GARIN5A GNB3 GPCPD1 GPR17 GPR62 GPX2 GRIP2 GRM4 GSDMA GSDME H2BC5 HCAR1 HCN1 HHIPL2 HK2 HTR4 ID4 IGF2BP2 IGSF10 KCNC1 KCNIP2 KCNQ4 KCP KLB KLF5 KLHL17 KLHL33 KLHL34 LARGE2 LCN2 LENG8 LGR6 LMTK1 LOXL4 LRMDA LRRC23 LRRC25 LYVE1 MAST3 MDFI MFAP5 MICAL2 MLXIPL MMP11 MPZL3 MRC1 MRPS6 MTHFD1L MUSK MYH3 MYH7B MYH8 MYO1A NNMT NR4A3 OSBPL10 PAMR1 PEG3 PEX10 PHF24 PIP PLA2G4E PLAAT5 PLAC9 PNPLA3 PNPLA6 PROCR PTCH2 PTHLH PYROXD2 RAB3A RAPGEFL1 RBM44 RBP4 RCOR2 RELT RGS14 RINL RNF121 RNPC3 S100Z SAMD10 SCN4B SEC16B SH3KBP1 SH3RF3 SH3TC2 SHD SHISA3 SLC10A1 SLC12A7 SLC14A1 SLC16A10 SLC29A2 SLC9A5 SNX7 SPAG4 SPATA18 SPP1 SRD5A1 SRSF5 SSC4D STC1 STK36 SVOP TBC1D1 TDP1 THPO THRSP TIMP1 TMEM102 TMEM120A TMPRSS4 TMT1B TNC TNNI3 TPPP3 TRH TRPM3 TSHR UGP2 UNC13D WDFY4 WDR91 XRRA1 ZDHHC9 ZMYND10

Column: pone.0327988.s004.xlsx-Sheet1-Unnamed_5
Genes (202): ABCB9 ABHD2 ABLIM1 ACSM5 ACTC1 ACTG2 ACVR1C ALDOB AMPD3 ANGPTL4 ANGPTL7 ARG1 AS3MT ATF3 ATP1B2 B3GAT2 BCL6B BMAL1 C14orf180 C16orf96 C1QC C20orf173 C6orf58 CAPN8 CARMIL2 CASKIN1 CASP6 CCDC3 CCN3 CCNG2 CDKN1A CDO1 CDX4 CEP131 CER1 CFAP300 CHEK1 CHRNA3 CHST15 CIAO3 CIB2 CILP CNKSR2 CNTNAP1 COL12A1 CORO2A CRABP2 DBP DEF6 DMKN DNAJB13 DPF1 DPT DRC9 DUSP2 ELMO3 EPS8L3 EXTL1 F13A1 F2 FAM184B FASN FBN1 FDXACB1 FEZ1 FEZ2 FGF21 FIBIN FST FUT1 GADD45B GAL3ST3 GALNT15 GALNT17 GARIN5A GNB3 GPCPD1 GPR17 GPR62 GPX2 GRIP2 GRM4 GSDMA GSDME H2BC5 HCAR1 HCN1 HHIPL2 HK2 HTR4 ID4 IGF2BP2 IGSF10 KCNC1 KCNIP2 KCNQ4 KCP KLB KLF5 KLHL17 KLHL33 KLHL34 LARGE2 LCN2 LENG8 LGR6 LMTK1 LOXL4 LRMDA LRRC23 LRRC25 LYVE1 MAST3 MDFI MFAP5 MICAL2 MLXIPL MMP11 MPZL3 MRC1 MRPS6 MT-CO3 MTHFD1L MUSK MYH3 MYH7B MYH8 MYO1A NNMT NR4A3 OSBPL10 PAMR1 PEG3 PEX10 PHF24 PIP PLA2G4E PLAAT5 PLAC9 PNPLA3 PNPLA6 PROCR PTCH2 PTHLH PYROXD2 RAB3A RAPGEFL1 RBM44 RBP4 RCOR2 RELT RGS14 RINL RNF121 RNPC3 S100Z SAMD10 SCN4B SEC16B SH3KBP1 SH3RF3 SH3TC2 SHD SHISA3 SLC10A1 SLC12A7 SLC14A1 SLC16A10 SLC29A2 SLC9A5 SNX7 SPAG4 SPATA18 SPP1 SRD5A1 SRSF5 SSC4D STC1 STK36 SVOP TBC1D1 TDP1 THPO THRSP TIMP1 TMEM102 TMEM120A TMPRSS4 TMT1B TNC TNNI3 TPPP3 TRH TRPM3 TSHR UGP2 UNC13D WDFY4 WDR91 XRRA1 ZDHHC9 ZMYND10

Column: pone.0327988.s004.xlsx-Sheet2-Unnamed_4
Genes (438): AASS ABHD16A ACACA ADAMTS13 ADAMTS18 ADAMTSL2 ADCY5 ADNP2 AFMID AGAP2 AK5 AKAP5 ALAS2 ALDOC ALOX15 AMPD2 ANGPT1 ANGPTL8 ANKRD2 ANKRD29 ANKRD49 ANKS1B ANLN APLN ARC ARG2 ARHGAP36 ARHGAP9 ARHGDIG ARHGEF16 ARHGEF26 ARRDC5 ARSB ASGR2 ASPNAT ATF7IP2 AVP BCO1 BCR BDH1 BICDL1 BLNK BNIPL BPIFA2 BRICD5 BTC C11orf86 C16orf86 C22orf23 CA5A CA6 CALML4 CAPN13 CCBE1 CCDC122 CCDC136 CCDC178 CCDC62 CCN5 CCNJL CCR10 CCR7 CD163 CD207 CD28 CD4 CDC20 CDC6 CDH8 CDKN3 CEBPB CEP85L CFAP58 CGA CHAD CHL1 CHRDL2 CHRNA4 CHRNG CHST13 CHTF18 CIDEB CKB CLEC2L CLIC6 CLSTN3 CNFN COCH COL19A1 CPXM1 CPXM2 CPZ CRABP1 CRHBP CRISPLD1 CROCC CROCC2 CSPG5 CSRNP3 CSRP3 CST7 CTH CXCL10 CXCL9 CXCR6 CXXC4 CYP11A1 CYP1A1 CYP26B1 CYP2S1 DACT1 DBNDD1 DCLK2 DDAH1 DDX11 DIRAS1 DNAI4 DNAJA4 DNAJB1 DNAJB14 DRC3 DRD2 DRGX DYNLT5 EFNA4 EGR1 EHD3 EHHADH ELL3 EPB41L3 ERBB3 ERFE ERICH2 EVA1A EXOC3L4 F3 FABP5 FAM110B FAM124B FAM171A1 FAM193B FAM228A FANCM FAS FCSK FGFR3 FHL2 FKBP1B FNDC1 FOS FOSB FOXD2 FOXM1 FOXP2 FPGT FRMPD4 FSBP GADL1 GAL3ST1 GALNT14 GARIN1B GAS2 GAS2L3 GDNF GDPD3 GGACT GINS3 GNMT GNRH1 GPR37 GPR68 GPR85 GPT GRB14 GRID2IP GSDMD GUCY2C GULP1 H1-3 HABP2 HAO2 HENMT1 HEPACAM2 HFM1 HLF HMMR HOXD3 HPCAL4 HPGD HPX HS3ST5 HSF4 ICA1L IKZF4 IL17RD IL31RA IL7R IL9R INPP5J INSYN1 IQCH IRX4 KBTBD8 KCNA2 KCND3 KCNE3 KCNJ14 KCNJ16 KCNK2 KCNMB1 KIF6 KIFC2 KLHL18 KLHL30 KLHL35 KLKB1 KREMEN2 KRT10 KRT27 LAD1 LCAT LDHD LDLRAD2 LEP LGI4 LMTK3 LNPK LPL LRATD1 LRCH1 LRIT3 LRRC32 LRRC55 LRRC74B LRRN4 LRTM1 LUC7L3 LZTS1 MAN2B2 MAP3K5 MAPK10 MAPK13 MASP2 MBNL3 MBOAT2 MCF2L MCRIP1 MEIOB MFSD2B MGAM MID1IP1 MILR1 MME MMP3 MORN5 MSLN MSR1 MTFP1 MYBPHL MYH10 MYH11 MYH13 MYLK4 MYO1H MYRIP NCAPG NDC80 NDRG4 NEGR1 NHERF1 NICOL1 NIN NME9 NOS1 NOVA2 NPC1L1 NPNT NPPC NR4A2 NRG2 NRN1 NSL1 NTMT2 NTNG2 OAZ3 OLIG1 P2RY6 P4HA3 PAN2 PAQR6 PCDH12 PCDH17 PCDH7 PCK1 PCYT2 PDCD1LG2 PDE11A PDE5A PDGFD PENK PER1 PGR PI16 PIGR PIM1 PITPNM1 PKD2L2 PKP1 PLA2G6 PLCE1 PLCG2 PLIN1 PLS1 PNMT POGLUT2 PPFIA2 PPP1R27 PREX1 PRKAG3 PROP1 PRRC2A PRTG PRX PSMB8 PVALB RAB11FIP4 RANBP3L RASD1 RASD2 RASL10B RASSF6 RCCD1 REC8 RETN RETREG1 RGS1 RGS12 RGS4 RHEBL1 RHOB RIMBP2 RLBP1 RNASE9 ROR1 RPH3AL RTP2 RUNDC3B S100A8 S100B S1PR3 SACK1B SAMSN1 SAPCD1 SBK2 SEPTIN1 SESN3 SFRP1 SFTPD SGK2 SH2D7 SHROOM1 SIDT1 SLC13A4 SLC13A5 SLC25A1 SLC25A21 SLC25A36 SLC25A41 SLC26A9 SLC27A3 SLC28A1 SLC34A3 SLC35F3 SLC37A1 SLC4A10 SLC4A3 SLC5A3 SLC60A1 SLC7A4 SLCO4C1 SLIT2 SMOC1 SNCA SNX20 SPACA6 SPATA9 SPMIP6 SPON2 SPOPL ST6GALNAC3 ST8SIA2 ST8SIA5 STAB1 STARD5 SUSD1 SYCE2 SYT13 SYT5 TBXT TEC TENT5B TEX9 TFR2 TGM1 TKT TLCD1 TLR3 TMC8 TMEM61 TMEM74B TMEM82 TMOD3 TMPRSS5 TNFRSF17 TNNC1 TOX2 TRPV3 TSACC TULP2 TVP23A TXK VASP VDR VIPR1 VMO1 VWCE VXN WDR64 WDR86 WEE1 WFIKKN2 WNT11 XRN1 YDJC ZBTB22 ZFP14 ZFPM1 ZRANB3

Column: pone.0327988.s004.xlsx-Sheet2-Unnamed_5
Genes (440): AASS ABHD16A ACACA ADAMTS13 ADAMTS18 ADAMTSL2 ADCY5 ADNP2 AFMID AGAP2 AK5 AKAP5 ALAS2 ALDOC ALOX15 AMPD2 ANGPT1 ANGPTL8 ANKRD2 ANKRD29 ANKRD49 ANKS1B ANLN APLN ARC ARG2 ARHGAP36 ARHGAP9 ARHGDIG ARHGEF16 ARHGEF26 ARRDC5 ARSB ASGR2 ASPNAT ATF7IP2 AVP BCO1 BCR BDH1 BICDL1 BLNK BNIPL BPIFA2 BRICD5 BTC C11orf86 C16orf86 C22orf23 CA5A CA6 CALML4 CAPN13 CCBE1 CCDC122 CCDC136 CCDC178 CCDC62 CCN5 CCNJL CCR10 CCR7 CD163 CD207 CD28 CD4 CDC20 CDC6 CDH8 CDKN3 CEBPB CEP85L CFAP58 CGA CHAD CHL1 CHRDL2 CHRNA4 CHRNG CHST13 CHTF18 CIDEB CKB CLEC2L CLIC6 CLSTN3 CNFN COCH COL19A1 CPXM1 CPXM2 CPZ CRABP1 CRHBP CRISPLD1 CROCC CROCC2 CSPG5 CSRNP3 CSRP3 CST7 CTH CXCL10 CXCL9 CXCR6 CXXC4 CYP11A1 CYP1A1 CYP26B1 CYP2S1 DACT1 DBNDD1 DCLK2 DDAH1 DDX11 DIRAS1 DNAI4 DNAJA4 DNAJB1 DNAJB14 DRC3 DRD2 DRGX DYNLT5 EFNA4 EGR1 EHD3 EHHADH ELL3 EPB41L3 ERBB3 ERFE ERICH2 EVA1A EXOC3L4 F3 FABP5 FAM110B FAM124B FAM171A1 FAM193B FAM228A FANCM FAS FCSK FGFR3 FHL2 FKBP1B FNDC1 FOS FOSB FOXD2 FOXM1 FOXP2 FPGT FRMPD4 FSBP GADL1 GAL3ST1 GALNT14 GARIN1B GAS2 GAS2L3 GDNF GDPD3 GGACT GINS3 GNMT GNRH1 GPR37 GPR68 GPR85 GPT GRB14 GRID2IP GSDMD GUCY2C GULP1 H1-3 HABP2 HAO2 HENMT1 HEPACAM2 HFM1 HLF HMMR HOXD3 HPCAL4 HPGD HPX HS3ST5 HSF4 ICA1L IKZF4 IL17RD IL31RA IL7R IL9R INPP5J INSYN1 IQCH IRX4 KBTBD8 KCNA2 KCND3 KCNE3 KCNJ14 KCNJ16 KCNK2 KCNMB1 KIF6 KIFC2 KLHL18 KLHL30 KLHL35 KLKB1 KREMEN2 KRT10 KRT27 LAD1 LCAT LDHD LDLRAD2 LEP LGI4 LMTK3 LNPK LPL LRATD1 LRCH1 LRIT3 LRRC32 LRRC55 LRRC74B LRRN4 LRTM1 LUC7L3 LZTS1 MAN2B2 MAP3K5 MAPK10 MAPK13 MASP2 MBNL3 MBOAT2 MCF2L MCRIP1 MEIOB MFSD2B MGAM MID1IP1 MILR1 MME MMP3 MORN5 MSLN MSR1 MT-ND3 MT-ND6 MTFP1 MYBPHL MYH10 MYH11 MYH13 MYLK4 MYO1H MYRIP NCAPG NDC80 NDRG4 NEGR1 NHERF1 NICOL1 NIN NME9 NOS1 NOVA2 NPC1L1 NPNT NPPC NR4A2 NRG2 NRN1 NSL1 NTMT2 NTNG2 OAZ3 OLIG1 P2RY6 P4HA3 PAN2 PAQR6 PCDH12 PCDH17 PCDH7 PCK1 PCYT2 PDCD1LG2 PDE11A PDE5A PDGFD PENK PER1 PGR PI16 PIGR PIM1 PITPNM1 PKD2L2 PKP1 PLA2G6 PLCE1 PLCG2 PLIN1 PLS1 PNMT POGLUT2 PPFIA2 PPP1R27 PREX1 PRKAG3 PROP1 PRRC2A PRTG PRX PSMB8 PVALB RAB11FIP4 RANBP3L RASD1 RASD2 RASL10B RASSF6 RCCD1 REC8 RETN RETREG1 RGS1 RGS12 RGS4 RHEBL1 RHOB RIMBP2 RLBP1 RNASE9 ROR1 RPH3AL RTP2 RUNDC3B S100A8 S100B S1PR3 SACK1B SAMSN1 SAPCD1 SBK2 SEPTIN1 SESN3 SFRP1 SFTPD SGK2 SH2D7 SHROOM1 SIDT1 SLC13A4 SLC13A5 SLC25A1 SLC25A21 SLC25A36 SLC25A41 SLC26A9 SLC27A3 SLC28A1 SLC34A3 SLC35F3 SLC37A1 SLC4A10 SLC4A3 SLC5A3 SLC60A1 SLC7A4 SLCO4C1 SLIT2 SMOC1 SNCA SNX20 SPACA6 SPATA9 SPMIP6 SPON2 SPOPL ST6GALNAC3 ST8SIA2 ST8SIA5 STAB1 STARD5 SUSD1 SYCE2 SYT13 SYT5 TBXT TEC TENT5B TEX9 TFR2 TGM1 TKT TLCD1 TLR3 TMC8 TMEM61 TMEM74B TMEM82 TMOD3 TMPRSS5 TNFRSF17 TNNC1 TOX2 TRPV3 TSACC TULP2 TVP23A TXK VASP VDR VIPR1 VMO1 VWCE VXN WDR64 WDR86 WEE1 WFIKKN2 WNT11 XRN1 YDJC ZBTB22 ZFP14 ZFPM1 ZRANB3

Column: pone.0327988.s004.xlsx-Sheet3-Unnamed_4
Genes (129): AACS ABCC2 ACBD7 ACLY ADAM23 AKNAD1 ANKMY1 AZIN2 B3GALT4 BATF3 BEAN1 BMF BMX C4BPA CBLN4 CCDC138 CCDC8 CCN1 CCSER1 CDRT4 CFAP107 CFAP157 CFAP45 CHAC1 CHRNA9 CLIP3 COX4I2 CPT1A CRMP1 CSF1 DAAM2 DFFB DGKB DKK2 DMRT2 DZANK1 DZIP1L E2F2 EIF4EBP1 ELAVL2 ENC1 FABP7 FAM43B FCER1A GATA6 GDA GPNMB GRID1 GRIK2 HAUS3 HIF3A HPGDS HSPB9 IER5 INSL6 JCHAIN KCNJ3 KCNQ1 KRT18 KY LAYN LGI1 LRTM2 LTF MAP3K6 MARCHF1 METTL21C MMP12 MORN4 MRAP MS4A8 MSTN MYL4 MYSM1 NLRP3 NPAS2 NPTX1 OIP5 OSTN PCSK5 PER2 PEX5L PLA2G5 PLEKHA6 PMFBP1 PPP1R1B PPP1R42 PRKCG PRKCZ PRSS16 PRUNE2 PTGFR PTH1R PTPN7 RASGEF1A RBM11 ROPN1L SACK1G SAXO4 SERPINE1 SGMS2 SGTB SHISAL1 SLC12A8 SLC17A9 SLC29A4 SLC2A5 SLC51B SLC7A14 SLPI SORCS2 SRSF12 STAC2 STXBP4 SYNGR4 SYTL4 TBATA TESPA1 TEX52 THBS2 TMEM171 TMEM260 TNMD TPRG1 TTK UBASH3B WDR17 XYLB ZNF583

Column: pone.0327988.s004.xlsx-Sheet3-Unnamed_5
Genes (131): AACS ABCC2 ACBD7 ACLY ADAM23 AKNAD1 ANKMY1 AZIN2 B3GALT4 BATF3 BEAN1 BMF BMX C4BPA CBLN4 CCDC138 CCDC8 CCN1 CCSER1 CDRT4 CFAP107 CFAP157 CFAP45 CHAC1 CHRNA9 CLIP3 COX4I2 CPT1A CRMP1 CSF1 DAAM2 DFFB DGKB DKK2 DMRT2 DZANK1 DZIP1L E2F2 EIF4EBP1 ELAVL2 ENC1 FABP7 FAM43B FCER1A GATA6 GDA GPNMB GRID1 GRIK2 HAUS3 HIF3A HPGDS HSPB9 IER5 INSL6 JCHAIN KCNJ3 KCNQ1 KLHL23 KRT18 KY LAYN LGI1 LRTM2 LTF MAP3K6 MARCHF1 METTL21C MMP12 MORN4 MRAP MS4A8 MSTN MYL4 MYSM1 NLRP3 NPAS2 NPTX1 OIP5 OSTN PCSK5 PER2 PEX5L PLA2G5 PLEKHA6 PMFBP1 PPP1R1B PPP1R42 PRKCG PRKCZ PRSS16 PRUNE2 PTGFR PTH1R PTPN7 RASGEF1A RBM11 RFLNA ROPN1L SACK1G SAXO4 SERPINE1 SGMS2 SGTB SHISAL1 SLC12A8 SLC17A9 SLC29A4 SLC2A5 SLC51B SLC7A14 SLPI SORCS2 SRSF12 STAC2 STXBP4 SYNGR4 SYTL4 TBATA TESPA1 TEX52 THBS2 TMEM171 TMEM260 TNMD TPRG1 TTK UBASH3B WDR17 XYLB ZNF583
